Paper: PMC9719669
Gene lists read by software from the paper's tables and supplementary files (Rummagene). Names were converted to human gene symbols, whatever the organism studied; row order is not kept.

Column: 12014_2022_9382_MOESM6_ESM.xlsx-Regulated_list-Gene_name
Caption: prediction only and defense mechanisms also contained many DEPs (Fig. 3, and Additional file **6**)  Additional file 6: Table S5. COG Classify of DEPs
Genes (121): ACTA1, ACTG1, ACTN1, ACTN4, ACTR3, ADA2, ALDOA, APOD, APP, ARHGDIB, ARPC2, ARPC4, BIN2, C4BPA, C4BPB, CA2, CACNA2D1, CADM1, CALM3, CALR, CAP1, CAPZB, CFH, CFHR1, CFL1, CKM, CLIC1, CORO1A, CORO1C, COTL1, CR2, CTSD, CTTN, DAG1, DBN1, DMTN, ENO1, EPHA4, EXTL2, F7, FAP, FERMT3, FGB, FGFR1, FGG, FHL1, FKBP1A, FLNA, FLT4, FN1, GAPDH, GDI2, GPI, GSTO1, GSTP1, HSPA5, HSPA6, HSPA8, HSPB1, IL1RAP, ITGB3, LASP1, LBP, LDHA, LDHB, LTBP1, MANF, MBL2, MDH1, MMP9, MSN, MYH9, P4HB, PAM, PARK7, PARVB, PDIA3, PDLIM1, PEBP1, PEBP4, PFN1, PGK1, PKM, PNP, PPIA, PPIB, PRDX1, PRG2, RAB6B, RAP1B, RASEF, RSU1, SERPINA5, SERPINB1, SFN, SH3BGRL3, SOD1, SPARC, TAGLN2, TALDO1, TGFB1, THBS3, TLN1, TPI1, TPM3, TPM4, TXN, UBA52, VASP, VCL, VCP, VNN1, VWF, WDR1, YWHAB, YWHAE, YWHAG, YWHAZ, ZBED1, ZNF473, ZYX

Column: 12014_2022_9382_MOESM3_ESM.xlsx-AvsC-Gene_name; 12014_2022_9382_MOESM5_ESM.xlsx-Regulated_list-Gene_name; 12014_2022_9382_MOESM4_ESM.xlsx-Regulated_list-Gene_name
Caption: A total of 967 proteins were identified, of which 8**3**  Additional file 3: Table S2. Differentially expressed statistics of DEPs
Genes (154): ACTA1, ACTG1, ACTN1, ACTN4, ACTR3, ADA2, ALDOA, ANTXR1, APOA1, APOA2, APOC3, APOD, APOF, APP, ARHGDIB, ARMH4, ARPC2, ARPC4, BIN2, C1QTNF3, C4BPA, C4BPB, CA2, CACNA2D1, CADM1, CALM3, CALR, CAP1, CAPZB, CAVIN2, CCDC125, CD163, CD99, CFH, CFHR1, CFL1, CKM, CLIC1, CORO1A, CORO1C, COTL1, CR2, CRP, CST6, CTSD, CTTN, DAG1, DBN1, DMTN, ENO1, EPHA4, EXTL2, F13A1, F7, FAP, FERMT3, FGB, FGFR1, FGG, FHL1, FKBP1A, FLNA, FLT4, FN1, GAPDH, GDI2, GP6, GPI, GSTO1, GSTP1, HSPA5, HSPA6, HSPA8, HSPB1, IGFBP1, IGFBP2, IL1RAP, ITGB3, LASP1, LBP, LDHA, LDHB, LILRA3, LTBP1, MANF, MARCO, MBL2, MDH1, MGP, MMP9, MMRN1, MSN, MYH9, P4HB, PAM, PARK7, PARVB, PCYOX1, PDIA3, PDLIM1, PEBP1, PEBP4, PF4, PFN1, PGK1, PKM, PLEK, PNP, PPBP, PPIA, PPIB, PRAP1, PRDX1, PRG2, PRRC2B, RAB6B, RAP1B, RASEF, RSU1, S100A4, SAA2, SAA4, SERPINA5, SERPINB1, SFN, SH3BGRL3, SHBG, SOD1, SPARC, TAGLN2, TALDO1, TGFB1, THBS3, TLN1, TMEM40, TPI1, TPM3, TPM4, TREML1, TXN, UBA52, VASP, VCL, VCP, VNN1, VWF, WDR1, YWHAB, YWHAE, YWHAG, YWHAZ, ZBED1, ZNF473, ZYX

Column: 12014_2022_9382_MOESM2_ESM.xlsx-Annotation_Combine-Gene_name
Caption: pathways and domain prediction of the 967 identified proteins are shown in Additional file **2**  Additional file 2: Table S1. The detailed data of identified proteins
Genes (913): A1BG, A2M, ABCC4, ABI3BP, ACAN, ACE, ACLY, ACO1, ACSL6, ACTA1, ACTG1, ACTN1, ACTN4, ACTR3, ACY1, ADA2, ADAMDEC1, ADAMTS13, ADAMTSL2, ADAMTSL4, ADGRF5, ADGRG6, ADGRL4, ADIPOQ, AFM, AGA, AGR3, AGRN, AGT, AHNAK, AHSG, ALAD, ALCAM, ALDH1A1, ALDOA, ALDOB, ALDOC, ALMS1, ALPL, AMBP, AMY2A, AMY2B, ANG, ANGPTL3, ANGPTL6, ANGPTL8, ANKRD26, ANKRD44, ANPEP, ANTXR1, ANTXR2, ANXA3, AOC3, APCS, APMAP, APOA1, APOA2, APOA4, APOB, APOC1, APOC2, APOC3, APOC4, APOD, APOE, APOF, APOH, APOL1, APOM, APP, ARF5, ARHGDIA, ARHGDIB, ARHGEF7, ARID3B, ARMH4, ARPC2, ARPC4, ARPC5, ARRB1, ART3, ASGR2, ATF6, ATF6B, ATP12A, ATP13A3, ATP2B2, ATP5F1A, ATRN, ATXN2, AZGP1, B2M, B3GNT2, B3GNT8, B4GAT1, BASP1, BCHE, BIN2, BLMH, BLVRB, BMP1, BPGM, BRF1, BST1, BTD, C1QA, C1QB, C1QC, C1QTNF3, C1R, C1RL, C1S, C1orf56, C2, C3, C4A, C4B, C4BPA, C4BPB, C5, C6, C7, C8A, C8B, C8G, C9, CA1, CA2, CACNA1D, CACNA2D1, CADM1, CALM3, CALML5, CALR, CAMP, CAP1, CAPN1, CAPZA1, CAPZB, CASP14, CAT, CAVIN2, CBLN4, CCDC121, CCDC125, CCDC136, CCDC180, CCL14, CD109, CD14, CD163, CD248, CD4, CD44, CD55, CD58, CD59, CD5L, CD81, CD84, CD93, CD99, CDH1, CDH11, CDH13, CDH17, CDH2, CDH5, CDH6, CDHR2, CDHR5, CDK16, CENPQ, CEP170, CEP170B, CEP290, CEP85, CEP85L, CEP95, CES1, CES2, CETP, CFAP263, CFAP46, CFAP54, CFAP57, CFAP58, CFB, CFD, CFH, CFHR1, CFHR2, CFHR3, CFHR4, CFHR5, CFI, CFL1, CFP, CGNL1, CHAD, CHD9, CHGA, CHI3L1, CHL1, CHMP4A, CILP, CILP2, CKM, CLEC3B, CLIC1, CLIP2, CLRN3, CLSTN1, CLU, CNDP1, CNTFR, CNTN1, CNTN3, CNTN4, COL12A1, COL15A1, COL18A1, COL19A1, COL1A1, COL1A2, COL5A1, COL6A1, COL6A3, COLEC10, COLEC11, COMP, CORO1A, CORO1C, COTL1, CP, CPB2, CPN1, CPN2, CPQ, CPZ, CR1, CR2, CRELD1, CRHBP, CRISP3, CRP, CRTAC1, CRYZ, CSF1, CSF1R, CSNK2B, CSPG4, CSPP1, CSRP1, CST3, CST6, CTBS, CTSB, CTSD, CTSF, CTSH, CTSL, CTSS, CTSZ, CTTN, CUTA, CYCS, DAAM1, DAG1, DBH, DBN1, DBNL, DBX2, DCD, DDN, DEFA3, DENND2A, DIAPH1, DIP2B, DISC1, DKK3, DMTN, DNAH1, DNAH11, DNM1L, DPEP2, DPH1, DPP4, DPT, DSC1, DSC2, DSC3, DSG1, DSG2, DSP, ECM1, EEPD1, EFEMP1, EGFR, EGLN1, EIF4B, EN1, ENG, ENO1, ENPEP, ENPP2, EPB41, EPHA1, EPHA2, EPHA4, EPHB4, ERAP1, ERAP2, ERP29, ERP44, EXOC1, EXPH5, EXT2, EXTL2, F10, F11, F12, F13A1, F13B, F2, F5, F7, F8, F9, FABP1, FAH, FAM111B, FAM20C, FAM3C, FANCD2, FAP, FBLN5, FBN1, FBXO34, FBXW10B, FCGBP, FCGR3A, FCGR3B, FCMR, FCN1, FCN2, FCN3, FCRL5, FEM1C, FERMT1, FERMT3, FETUB, FGA, FGB, FGFR1, FGFR4, FGG, FGL1, FGL2, FHL1, FKBP1A, FLNA, FLT4, FN1, FSTL1, FUCA1, FUCA2, GAL3ST1, GALNT2, GANAB, GAPDH, GAS6, GC, GCNT2, GDI1, GDI2, GGH, GGT5, GHR, GKN1, GLIPR2, GMIP, GNAT1, GNB4, GNPTG, GOLM1, GOT1, GP1BA, GP5, GP6, GPI, GPLD1, GPNMB, GPX3, GRN, GSR, GSS, GSTO1, GSTP1, GUCA2A, GZMB, H3-5, H6PD, HABP2, HBB, HBD, HCAR1, HECTD4, HEG1, HEXB, HGF, HGFAC, HK1, HLA-A, HLA-C, HMCN2, HNRNPUL2, HP, HPD, HPR, HPX, HRG, HSD17B7, HSP90AA1, HSP90B1, HSPA4, HSPA5, HSPA6, HSPA8, HSPB1, HSPG2, HYAL1, HYDIN, HYOU1, ICAM1, ICAM2, ICAM3, ICOSLG, IDH1, IDS, IGDCC4, IGF1, IGF2, IGF2R, IGFALS, IGFBP1, IGFBP2, IGFBP3, IGFBP4, IGFBP5, IGFBP6, IGFBP7, IL18BP, IL1R2, IL1RAP, IL33R, IL6R, IL6ST, INHBC, INHBE, ISLR, ITGA2, ITGA2B, ITGB1, ITGB2, ITGB3, ITIH1, ITIH2, ITIH3, ITIH4, JAG1, JCHAIN, KCTD12, KDM5B, KDR, KHDC1L, KICS2, KIF14, KIF15, KIF1A, KIF3A, KIF9, KIT, KLKB1, KNG1, KREMEN1, KRT1, KRT6B, L1CAM, LAMA2, LAMB1, LAMC1, LAMP1, LAMP2, LASP1, LBP, LBX1, LCAT, LCN2, LCP1, LDHA, LDHB, LDLR, LECT2, LGALS1, LGALS3, LGALS3BP, LGALSL, LILRA2, LILRA3, LILRB5, LIMS1, LIPC, LMAN2, LMX1B, LOC102723407, LOX, LPA, LRG1, LRP1, LRP11, LRRD1, LSAMP, LSR, LTA4H, LTBP1, LTF, LUC7L, LUM, LYVE1, LYZ, MADCAM1, MAN1A1, MAN2A1, MAN2A2, MANBA, MANF, MAP1B, MAPK6, MARCKSL1, MARCO, MASP1, MASP2, MB, MBL2, MCAM, MDH1, MEGF10, MEGF8, MEGF9, MERTK, MET, MFAP5, MGP, MICA, MIF, MINPP1, MMP2, MMP9, MMRN1, MMRN2, MNS1, MORC2, MRC1, MRC2, MRNIP, MSN, MST1, MTPN, MYH9, MYL6, MYOC, N4BP2L1, NAGLU, NAGPA, NCAM1, NCAM2, NCOA3, NDUFA2, NECTIN1, NECTIN4, NEGR1, NEO1, NEXN, NID1, NIF3L1, NME1, NME2, NOMO1, NOTCH1, NOTCH2, NOTCH3, NPC2, NRCAM, NRGN, NRP1, NRP2, NRXN3, NSRP1, NTM, NTRK2, NUCB1, NUDT1, NUP107, NXF2, OAF, ODAD2, OGN, OIT3, OLFM1, OMD, ONECUT1, ORM1, ORM2, OSBP, OSMR, OTUD3, P3H2, P4HB, PAM, PAPLN, PARK7, PARVB, PATL2, PCDH12, PCDH18, PCK1, PCOLCE, PCSK4, PCSK9, PCYOX1, PDCD6, PDGFRB, PDIA3, PDIA4, PDIA5, PDLIM1, PDSS2, PEAR1, PEBP1, PEBP4, PECAM1, PEPD, PF4, PFN1, PGAM1, PGAM2, PGD, PGK1, PGLYRP2, PI16, PIGR, PIP, PKHD1L1, PKM, PLA2G15, PLA2G1B, PLA2G7, PLEC, PLEK, PLG, PLS3, PLTP, PLXDC2, PLXNB1, PLXNB2, PMM2, PNP, PNPLA8, PODXL, POLR2B, POLR3B, POMGNT1, PON1, PON3, PPBP, PPIA, PPIB, PPP1R21, PPWD1, PRAP1, PRCP, PRDX1, PRDX2, PRDX6, PRG2, PRG4, PRICKLE1, PRIM2, PRKCSH, PRKD1, PRNP, PROC, PROCR, PROS1, PROZ, PRRC2B, PRSS2, PSAP, PSMA1, PSMA6, PSMA7, PSMB2, PSMB4, PTGDS, PTPN2, PTPRC, PTPRF, PTPRG, PTPRJ, PTPRM, PTPRS, PTPRZ1, PVR, PZP, QSOX1, RAB10, RAB15, RAB6B, RAC2, RANBP9, RAP1B, RARRES2, RASEF, RBFA, RBP4, RECK, REDIC1, REG1A, RELN, RHOBTB2, RIMS1, RNASE1, RNASE2, RNASE4, RNASET2, ROBO1, ROBO4, RPL21, RPS10, RPS3, RPS6, RPS9, RRP36, RSBN1, RSU1, RTL8C, RTN4RL2, S100A4, S100A7, S100A9, SAA1, SAA2, SAA4, SACM1L, SASH1, SBSN, SCNN1D, SDK1, SEC22B, SELE, SELENOP, SELL, SELP, SEMA3G, SEMA4B, SEPTIN7, SERPINA1, SERPINA10, SERPINA11, SERPINA3, SERPINA4, SERPINA5, SERPINA6, SERPINA7, SERPINB1, SERPINC1, SERPIND1, SERPINE3, SERPINF1, SERPINF2, SERPING1, SESTD1, SFN, SFTPB, SH2D4A, SH3BGRL3, SHBG, SIGLEC14, SIRPA, SIRPB1, SLC20A2, SLC38A10, SLC3A2, SLC4A9, SLPI, SLURP1, SMPDL3A, SMURF1, SNCA, SNED1, SNX13, SNX18, SOD1, SOD2, SOD3, SPARC, SPARCL1, SPATA1, SPIN1, SPINK5, SPINT1, SPMIP6, SPP1, SPP2, SPTBN5, SRGAP1, SRGN, SSC5D, STAB1, STXBP5, SUPV3L1, SUSD5, SVEP1, SYNC, SYTL4, TAGLN2, TALDO1, TANC2, TASOR, TBC1D22A, TEP1, TF, TFDP3, TFF1, TFRC, TGFB1, TGFBI, TGOLN2, THBS3, THBS4, TIE1, TIMP1, TIMP2, TKFC, TKT, TLN1, TMEM120A, TMEM40, TMTC3, TNC, TNN, TNXB, TOR3A, TPI1, TPM1, TPM3, TPM4, TREML1, TRIM33, TRIM61, TRPM1, TSKU, TTF2, TTR, TUBA1C, TUBA4A, TUBB, TUBG1, TUBGCP6, TXN, TXNDC5, UBA1, UBA52, UBE2R2, UBE2Z, UGP2, UMOD, USHBP1, USP29, VASN, VASP, VCAM1, VCAN, VCL, VCP, VIM, VNN1, VPS13A, VPS33B, VSIG4, VTI1B, VTN, VWF, WBP1, WDR1, WWC3, XKR8, XPNPEP2, YWHAB, YWHAE, YWHAG, YWHAH, YWHAZ, ZBED1, ZBED4, ZNF407, ZNF473, ZNF665, ZNF763, ZNF804A, ZNFX1, ZYX

Column: 12014_2022_9382_MOESM7_ESM.xlsx-all_GO2Protein-Gene_name
Caption: enriched in actin cytoskeleton organization and actin filament organization. (Fig. 4A and Additional file **7**)  Additional file 7: Table S6. GO enrichment of DEPs
Genes (145): ACTA1, ACTG1, ACTN1, ACTN4, ACTR3, ADA2, ALDOA, ANTXR1, APOA1, APOA2, APOC3, APOD, APOF, APP, ARHGDIB, ARPC2, ARPC4, BIN2, C1QTNF3, C4BPA, C4BPB, CA2, CACNA2D1, CADM1, CALR, CAP1, CAPZB, CAVIN2, CD163, CD99, CFL1, CKM, CLIC1, CORO1A, CORO1C, COTL1, CR2, CRP, CTSD, CTTN, DAG1, DBN1, DMTN, ENO1, EPHA4, EXTL2, F13A1, F7, FAP, FERMT3, FGB, FGFR1, FGG, FHL1, FKBP1A, FLNA, FLT4, FN1, GAPDH, GDI2, GP6, GPI, GSTO1, GSTP1, HSPA5, HSPA6, HSPA8, HSPB1, IGFBP1, IGFBP2, IL1RAP, ITGB3, LASP1, LBP, LDHA, LDHB, LILRA3, LTBP1, MANF, MARCO, MBL2, MDH1, MGP, MMP9, MMRN1, MSN, MYH9, P4HB, PAM, PARK7, PARVB, PCYOX1, PDIA3, PDLIM1, PEBP1, PF4, PFN1, PGK1, PKM, PLEK, PNP, PPBP, PPIA, PPIB, PRDX1, PRG2, PRRC2B, RAB6B, RAP1B, RASEF, RSU1, S100A4, SAA2, SAA4, SERPINA5, SERPINB1, SFN, SH3BGRL3, SHBG, SOD1, SPARC, TAGLN2, TALDO1, TGFB1, THBS3, TLN1, TPI1, TPM3, TPM4, TREML1, TXN, UBA52, VASP, VCL, VCP, VNN1, VWF, WDR1, YWHAB, YWHAE, YWHAG, YWHAZ, ZBED1, ZNF473, ZYX

Column: 12014_2022_9382_MOESM8_ESM.xlsx-all_Domain2Protein-Gene_name
Caption: The analysis of protein domain enrichment (Fig. 4B and Additional file **8**)  Additional file 8: Table S7. Protein domain enrichment of DEPs
Genes (67): ACTN1, ACTN4, ALDOA, C1QTNF3, CALM3, CD163, CFL1, CLIC1, CORO1A, CORO1C, COTL1, CTTN, DBN1, FERMT3, FGB, FGG, FHL1, FLNA, FN1, GAPDH, GDI2, GSTO1, GSTP1, HSPA5, HSPA6, HSPA8, IGFBP1, IGFBP2, LASP1, LDHA, LDHB, MARCO, MDH1, MMP9, MMRN1, MSN, P4HB, PARVB, PCYOX1, PDIA3, PDLIM1, PF4, PLEK, PPBP, PPIA, PPIB, PRDX1, RAB6B, RAP1B, RASEF, S100A4, SFN, SH3BGRL3, SPARC, TAGLN2, TALDO1, TLN1, TPI1, TXN, UBA52, VASP, WDR1, YWHAB, YWHAE, YWHAG, YWHAZ, ZYX

Column: 12014_2022_9382_MOESM9_ESM.xlsx-all_Pathway2Protein-Gene_name
Caption: salmonella infection, regulation of actin cytoskeleton and platelet activation (Fig. 4C and Additional file **9**)  Additional file 9: Table S8. KEGG_pathway enrichment of DEPs
Genes (106): ACTG1, ACTN1, ACTN4, ACTR3, ADA2, ALDOA, ANTXR1, APOA1, APOA2, APOC3, APP, ARHGDIB, ARPC2, ARPC4, C4BPA, C4BPB, CA2, CACNA2D1, CADM1, CALM3, CALR, CAPZB, CD99, CFH, CFHR1, CFL1, CKM, CORO1A, CR2, CTSD, CTTN, DAG1, ENO1, EPHA4, EXTL2, F13A1, F7, FERMT3, FGB, FGFR1, FGG, FHL1, FLNA, FLT4, FN1, GAPDH, GP6, GPI, GSTO1, GSTP1, HSPA5, HSPA6, HSPA8, HSPB1, IL1RAP, ITGB3, LBP, LDHA, LDHB, LILRA3, LTBP1, MARCO, MBL2, MDH1, MMP9, MSN, MYH9, P4HB, PARK7, PARVB, PCYOX1, PDIA3, PF4, PFN1, PGK1, PKM, PNP, PPBP, PPIA, PRAP1, PRDX1, PRG2, RAP1B, SERPINA5, SFN, SOD1, TALDO1, TGFB1, THBS3, TLN1, TPI1, TPM3, TPM4, TXN, UBA52, VASP, VCL, VCP, VNN1, VWF, YWHAB, YWHAE, YWHAG, YWHAZ, ZNF473, ZYX
